Paper: PMC10589683
Gene lists read by software from the paper's tables and supplementary files (Rummagene). Names were converted to human gene symbols, whatever the organism studied; row order is not kept.

Column: pnas.2303774120.sd05.xlsx-Dataset_S5-PCs_-GFs_DMSO_versus_PCs_-GFs_Rosiglitazone
Caption: Dataset S05 (XLSX)  Click here for additional data file
Genes (725): BBOX1 RTN4RL1 FFAR3 HIF1A PCDH18 RAPGEF3 ETFA ASB9 CADM3 SCP2 MDK THBD SLC16A7 PLA2G15 MGAT3 SEC24C LNPEP GADD45B CCN1 CMBL MTMR12 DCAF8 CLUH ANKRD28 GAS2L3 C1QTNF1 GPX4 CEP126 GYG2 PLXNA4 PGM1 SLC27A1 B3GNT2 OLAH TCF7L1 RFX2 PTH1R TRPM7 TMT1B PLEKHO2 TMEM59L CCDC18 ANXA6 PCCB CENPV AQP3 UNG TRAK2 USP49 MAMLD1 GLG1 RILP TGIF1 CCN5 GAB3 PCED1B BTG1 PGRMC1 VWF NIPAL2 FHL1 PRELP UPK3B PLCB3 FZD5 GLIS1 DDX60 STX4 RGS9 CD52 PEMT PPP4R1 RLIG1 OSGIN1 ABCG1 IL1B CEP135 GDE1 TMEM214 DTNA MAPRE3 NAPRT PTPN4 GPR176 PPP1CC RETSAT MSX1 SLC16A12 ST3GAL4 FABP4 ETFDH AP2A1 ACO1 SWAP70 FGFR4 RHBDL3 SLC40A1 MCUB CYP7B1 PDE3B ACSL4 TSC22D3 DTYMK CSAD RAB40C FOSL2 STAT6 PLEKHO1 RP2 COL5A1 ANKDD1A UROS UBTD1 SLC38A2 C22orf23 GOLGA4 HIP1 SLC1A2 MAPK8IP1 AGPS RDH5 SMAD3 TMEM140 RPS6KA4 SLIT3 POR SLC35D1 ST6GALNAC4 OASL APOE NAALADL2 SLCO3A1 AKR1B1 QPCT SPIRE1 CA4 ADORA2B PEAK1 NLGN1 PDP2 STK10 DSEL COL1A2 ACAA2 HOXD3 COX14 MSRA ME3 HADHB SLC25A16 RASL11B C17orf58 CKAP2 NBN C1GALT1C1L MEF2A TPCN1 STMN2 PALMD AOC3 AK9 DAAM1 AGTRAP AKR1C3 ASPN PIGV IWS1 RAP1GAP2 PLPP3 PRKACB MYO7B RAB23 LAMA5 CBLB UPP1 PNPLA2 JADE1 AQP7 TOB2 USP33 TMBIM1 UCP2 GIT1 NOCT FAM219A PLIN4 CLDN11 IFIT5 LGALS12 LIMA1 FABP3 FAM107B BPNT2 SIK2 SERINC2 B3GALNT1 BCL7B EEA1 TANC1 ADRA1D TUB DLX3 DLC1 GIPR KDSR QTMAN ACSL5 NAV1 TICRR TST TNFRSF1A WSB2 ADCY9 SYNM KLF12 SLC27A3 SLC4A7 WDFY2 NPR3 ITGA7 SCRN2 UST RTN2 SOS1 CRISPLD2 ZNF469 TOX3 MPC2 PLIN1 TMEM53 CDK5 CARD16 PPP2R1B MEST FSIP1 RNF103 SLC22A23 HILPDA DCXR ANP32A SIAH1 TSPAN13 APOL6 CDAN1 SIK1 WFS1 PLAAT5 SPRYD3 FN1 PITPNC1 HACD2 CSTB DOCK11 TESK1 KLHL5 STARD13 SURF2 RUNX1 XYLT1 FITM2 GPATCH8 TRIB1 ACACB ANXA1 CMTM8 FABP5 ALAS1 ACSS1 GPAT3 RAB20 TNK2 STEAP3 FMNL2 ACOX1 DNAH1 TENT5B CPT1A TNS1 RAB27A PTX3 PDE6D ACER2 SLC25A33 GPRASP2 CSF1 RAPH1 CCN4 SELENBP1 VDR TMEM131L STK32B DTX1 HIC1 HPF1 CCBE1 IFITM3 SLC67A2 MICALL1 ETFB CRACR2B LCA5 RAC3 PLXND1 ARHGEF26 ARHGEF10L CTIF SNAPC1 FKBP5 CROCC2 CAMK1 NEURL2 CAPN5 CHSY1 CASP4 ADGRB2 PSME4 ASCC2 MLXIP RCL1 OXT CMTM7 SLC25A20 TACC2 CLSTN2 XPNPEP1 ADAM10 TMCC1 FNDC4 KCNT2 PIK3C2B DHRS9 PREB PHYH IFNAR2 VSIG10 ROCK1 DPY19L4 SCN1B MCRIP2 OAF BTF3L4 ELAPOR2 SPOCK1 FPGS PI4KB SLTM UQCRC2 ALDH1L1 HCFC1R1 AAMP CASP3 PHLDA1 SCN4A FURIN CLMP TGFBRAP1 P4HA1 DAGLA SHOX2 ANKRD1 GPCPD1 HPD FAH PDE8A IFNGR2 PTPRF APOC1 ANKRD53 HTR2B CYP1B1 SEC63 ADAP1 SLC39A10 GABRE MCL1 LBR TSKU DBI TRIM35 BOK MEGF8 CCN2 SMG6 GAREM1 TBC1D8 TBC1D10B STAT2 RBPMS2 FPR1 TMEM135 RHBDD1 KCNS2 IL40 SOWAHC SNN VIM KITLG FEM1C CTSO ANXA7 KCNE4 PPP1R3G TBL3 FOXO3 NCOA3 TALDO1 CLEC3B NAMPT TNFSF4 YWHAG AZI2 GLP2R HSDL2 SYNPO SEMA3G MMRN2 ACADS NOVA1 CYTL1 CAPN2 GPBAR1 PLTP ANKRD50 SLC16A5 CORO1C BZW1 SLC24A4 RRN3 PDK4 PLAU TTYH3 CCDC106 KIF21A THY1 SRPX NR1H3 ARRDC3 STK17B COL21A1 NDST1 DNM2 DDIT4 VGLL3 CNFN FHOD3 ST3GAL1 GAP43 TMOD3 TTC39C ASS1 LDLRAD3 ZNF521 OSBP2 PTGES FZD9 SYTL2 PALS2 ANKRD9 MAP7D3 CITED1 MRPL34 DLGAP4 FAM53B HBQ1 NMT2 MRAS MTMR3 HSD17B4 LPAR1 COX4I2 SYNGR2 SLC25A18 ATP2B1 CHST11 CCL2 DSTN KCNK2 CD14 CREB3L3 DDAH1 PEX11A TNFSF13B CEMIP MGAT4B CNPY3 SLC2A14 LURAP1L MCCC2 IER3 SLC66A3 TPM4 TLN2 MAML2 FGGY IPO13 FAT4 TANK CC2D2A MLYCD CPA4 LIPE MAP9 IER5 TMEM268 C2CD2 CDC42EP4 STING1 CA5B AIFM2 TNFRSF21 TSPAN15 ADIPOQ FBN2 OPN3 C19orf12 ERAP2 OMD NADK ABCA8 BBS12 RBPMS HTATSF1 PEX19 ATP9A PTPRS TLCD4 IRAK2 ENAH ETS2 NMNAT2 ADAMTS10 MARCHF6 UBXN11 HIC2 MBNL2 CAT ADAMTSL4 TNRC6A RASD1 PWWP2A PHLDA3 PLEKHA7 SYT11 SNED1 MAP3K20 KCNK3 ABHD6 ZNF697 DUSP6 TSPAN14 ZNF385A ACADVL ABHD15 RDH10 UBXN8 AKR1C1 ACTG1 ABHD8 HSPA1B NMUR1 MINDY2 TRABD2A NT5C2 PIEZO1 PPIP5K1 BBLN PLEKHG6 PDK1 TMEM170B COL8A1 ISLR THRSP HTRA3 ADRA1A PJA1 PLEKHA2 CLCN5 SAMD8 VKORC1L1 NCK1 MMP19 AOC2 MYOF ARHGEF7 WEE1 STK11 CASP1 SQSTM1 JPH2 ARMC9 TOR3A CYSTM1 FIBCD1 PRELID3B LRRC8B HEXIM1 SLC19A3 LRP8 C6orf132 CTNND1 PLSCR1 MID1 SCN1A RHOB ETV3 GPC1 SLC44A1 SLC25A22 LDHA TCF7 PDCD4 PGRMC2 PLIN5 EMP2 HSPB1 RNF125 SLC12A8 FCHO1 TMED5 ACTB FBXL17 COL1A1 SNAI2 SESTD1 AADAC ZDHHC18 EPB41 ABHD5 SORBS1 RINL PNKD TMEM185B BICC1 HADHA RXRG ERAP1 PLIN2 PACS1 ACSM3 KCNQ3 HEG1 RBMS1 TGFBR3 CITED4 CHST3 AVL9 PCSK1 ACSF2 CUL4B MAP2 SLC25A35 TBC1D10A ARID5B AMIGO2 MMP15 TBX18 GPC4 MGST3 CCDC88A SKIL UBXN1 SNX16 PCOLCE2 FYB1 SLC25A37 TENM4 TLE2 APBB2 SLC20A1 WAS GLIPR2 ACP2 CHML SIRT7 CD72 ANGPTL4 ANGPTL1 ATP5MC3 SPAG16 SLC25A42 PLAAT3 ACVR1 SH3BP4 CALD1 TRAF3 COL28A1 SPOCD1 C1GALT1C1 NEXN RERE PRPS1 ARID5A IQSEC2 AKR1C2 TECPR2 DPEP1 ECH1 PAPLN PC KIF7 CYREN MLXIPL USP35 ADM SLC7A5 ARAP1 CDON AP4E1 PPP6C HECTD1 SRGAP1 CDK15 ESRRA GPD1 KANK1 GRB10 HMGB2 ARHGAP18 CREB3L1 DDX5 LPCAT3 PODNL1 LRP5 ST8SIA1 DECR1

Column: pnas.2303774120.sd05.xlsx-Dataset_S5-Unnamed_6
Caption: Dataset S05 (XLSX)  Click here for additional data file
Genes (722): SLC35D1 FCHO1 CMTM7 CYTL1 SLC40A1 UNG SOWAHC CASP3 SPIRE1 PACS1 CAMK1 KCNQ3 ST6GALNAC4 FN1 FAM107B PODNL1 SPAG16 SLC16A7 TCF7L1 KITLG LBR SLC27A1 TTC39C CARD16 CSAD MBNL2 MGAT3 SESTD1 LDHA ZNF521 PHLDA1 MTMR3 VKORC1L1 ELAPOR2 CCN5 ASB9 SRGAP1 GPATCH8 ZNF385A RHBDD1 FZD5 TNFSF4 SRPX HSDL2 CNPY3 STX4 RFX2 USP35 PPP1R3G PTH1R HECTD1 CCL2 RAP1GAP2 CHST3 NPR3 PLAU RETSAT LNPEP FHL1 SCRN2 AIFM2 HIC2 GRB10 OMD NEXN ANP32A PRELP ABCA8 SPOCD1 ANKRD53 RILP TPCN1 PLIN4 ARMC9 SH3BP4 MAP2 PCCB ETV3 ACTB TNFSF13B SLC16A12 NOCT PAPLN BPNT2 TNFRSF1A CLMP MAP7D3 MID1 RNF125 SNED1 ADM CITED1 RERE TNS1 B3GNT2 ADAMTS10 KCNS2 PRELID3B TANK PGRMC1 LCA5 TMOD3 CYSTM1 SLC25A33 TRAK2 SIK2 ATP5MC3 CCN4 CCN1 LIPE ATP2B1 DTNA KANK1 MICALL1 UBXN8 ASS1 RAPGEF3 SPRYD3 TRPM7 SIK1 PIGV AKR1C2 FBXL17 VDR HBQ1 AADAC TACC2 HTR2B TUB PLPP3 LRRC8B IQSEC2 PSME4 LURAP1L FZD9 UBTD1 SEC24C DTYMK CDAN1 DPY19L4 HADHB PLEKHO2 CDK15 TSPAN14 DCAF8 HADHA FSIP1 GADD45B HSPA1B PTX3 CBLB ANKRD28 SIAH1 TMEM268 KLHL5 ACO1 SIRT7 OPN3 YWHAG ADRA1A AOC2 PC BICC1 ACSF2 TCF7 PPP6C FGGY KIF21A MCL1 ARHGEF7 MAPK8IP1 NBN CORO1C AQP3 LGALS12 POR RCL1 C19orf12 CAPN2 PDE8A ALDH1L1 NAV1 FAT4 PHLDA3 ACAA2 FABP3 CTNND1 PLEKHG6 SELENBP1 UQCRC2 DNM2 PCSK1 CYP7B1 PNKD UBXN1 SWAP70 OXT SCN4A TPM4 STK32B ADIPOQ MMP15 TMEM135 NMNAT2 CAPN5 PITPNC1 CENPV ANGPTL4 VSIG10 SLC38A2 IER3 CHML FABP5 SEC63 LPAR1 TBC1D10A EEA1 ACOX1 SLC25A22 RBPMS2 AP2A1 SLC67A2 RXRG PPIP5K1 TICRR CUL4B PLA2G15 NCOA3 TGFBRAP1 SLC25A18 TBL3 DECR1 WFS1 DBI IWS1 GPR176 MYO7B AKR1C3 ADAP1 UPK3B SLC12A8 CD72 STMN2 CCDC88A DAGLA CA5B ETS2 UCP2 RRN3 HCFC1R1 TSPAN13 UBXN11 FOXO3 WEE1 TALDO1 FFAR3 FIBCD1 ITGA7 UROS TANC1 DLC1 PGRMC2 STK17B APOL6 PDE6D DDX5 SYNM SLC22A23 ACTG1 CA4 ATP9A RLIG1 RASD1 TECPR2 SURF2 ETFA CLSTN2 MRPL34 THRSP RASL11B SLC24A4 ACACB CLCN5 EPB41 TSKU PLXND1 ME3 LPCAT3 LDLRAD3 FGFR4 USP33 GPC1 NR1H3 XPNPEP1 ADRA1D TENM4 SLC2A14 RNF103 TSPAN15 TMCC1 TNFRSF21 CCDC18 CCBE1 HSPB1 DDAH1 COL1A1 CKAP2 PWWP2A WAS TNK2 MSX1 ARRDC3 GYG2 TLN2 GABRE ACSL5 MMRN2 NIPAL2 TMEM140 GPC4 GOLGA4 MAMLD1 CYREN ABHD6 DDIT4 SCN1B FITM2 VWF OAF XYLT1 MSRA TRIM35 ACSL4 HIC1 SYT11 VIM TMEM131L COL5A1 AAMP ESRRA RDH5 CTIF SAMD8 FNDC4 ZNF697 OSGIN1 AZI2 USP49 C6orf132 STAT2 THBD APOE PEX19 SCP2 JADE1 STARD13 IFITM3 GPRASP2 DHRS9 SHOX2 TOX3 ANKRD9 ABHD15 FBN2 ALAS1 PLSCR1 ANGPTL1 WSB2 PCOLCE2 HEG1 NCK1 DDX60 AGPS DOCK11 SLC66A3 CCN2 SLC25A35 ST8SIA1 SQSTM1 AKR1C1 ASPN KLF12 FEM1C RGS9 FPR1 ACSS1 TOR3A SRCIN1 SYTL2 ACADS SLC44A1 FYB1 PDP2 FABP4 FURIN IL1B FHOD3 NAMPT THY1 ARID5A GLIS1 TENT5B MAP3K20 ANXA7 CEP135 PJA1 SNAPC1 NDST1 GLIPR2 STK11 PTPN4 UST C17orf58 AQP7 STAT6 ANXA6 ADORA2B ADAMTSL4 RAB23 NOVA1 FPGS GAB3 PI4KB SCN1A TLCD4 QPCT COL8A1 BBOX1 TTYH3 RAB27A TST ROCK1 STING1 SNAI2 APBB2 GAS2L3 RBMS1 PPP2R1B PLTP HSD17B4 GLG1 SLIT3 WDFY2 DNAH1 MCUB RDH10 EMP2 SLC25A37 HMGB2 MEST SYNPO GPX4 ZDHHC18 CNFN ST3GAL4 CRISPLD2 GIPR SNX16 C2CD2 PDK1 BTG1 TOB2 PLAAT3 SYNGR2 ADCY9 NAALADL2 TGFBR3 AGTRAP CEMIP CHSY1 PDK4 AKR1B1 CPA4 KDSR NADK TMEM185B PRKACB CLEC3B ANKDD1A ECH1 SOS1 NMUR1 PPP1CC RHOB NLGN1 GIT1 TBC1D8 PTPRF HTRA3 DPEP1 MAML2 CMTM8 IFIT5 C22orf23 OSBP2 CRACR2B DUSP6 PEMT CITED4 TRIB1 MTMR12 AK9 RINL SEMA3G RTN4RL1 MCRIP2 SLC25A42 DCXR FAM53B ZNF469 AOC3 IPO13 SLC1A2 NMT2 GDE1 RPS6KA4 TBX18 ANKRD50 CASP1 PDCD4 TSC22D3 HPF1 SLCO3A1 PHYH MAP9 GPCPD1 CSTB SERINC2 SLC16A5 PTPRS SMAD3 B3GALNT1 ADAM10 FKBP5 CCDC106 MEF2A CTSO PIEZO1 AMIGO2 CADM3 C1GALT1C1 TLE2 TMT1B HEXIM1 P4HA1 LRP5 ISLR TBC1D10B CMBL DAAM1 SLC19A3 ACER2 PLXNA4 CALD1 CASP4 RAB20 SLC27A3 CLUH ANKRD1 MDK PNPLA2 ETFDH PGM1 MINDY2 MLYCD AVL9 LAMA5 PEAK1 ACADVL C1QTNF1 MRAS TXNIP PLCB3 PDE3B UPP1 MGAT4B GAP43 MGST3 HIF1A DTX1 AP4E1 OASL TRABD2A PLEKHO1 RP2 LIMA1 CREB3L3 ARHGEF26 CREB3L1 PLEKHA7 COX4I2 APOC1 SMG6 ARHGAP18 PREB PLEKHA2 KCNT2 HOXD3 VGLL3 KIF7 HIP1 TESK1 HACD2 RAPH1 IFNAR2 PLIN5 ERAP1 SPOCK1 FOSL2 RBPMS HILPDA ANXA1 GAREM1 STK10 PLIN2 BCL7B FAM219A ST3GAL1 TMEM59L TMEM214 COL1A2 SLC20A1 PCDH18 MPC2 BOK DLGAP4 DLX3 TNRC6A ENAH MYOF BBS12 CD14 TMEM170B KCNE4 RTN2 PLIN1 OLAH TRAF3 RAB40C ACP2 RHBDL3 CEP126 ACSM3 RUNX1 COL28A1 PCED1B MLXIPL STEAP3 TMED5 SNN SLC25A20 ARAP1 CYP1B1 CD52 SLC25A16 IER5 CPT1A BBLN MLXIP SLTM CHST11 IRAK2 DSTN PTGES IFNGR2 ETFB SLC39A10 FMNL2 MCCC2 NT5C2 GLP2R CC2D2A TMEM53 NAPRT IL40 GPD1 CDC42EP4 COL21A1 HPD FAH GPBAR1 ABHD5 DSEL TGIF1 ABCG1 PLAAT5 COX14 CDON CSF1 ARID5B ASCC2 NEURL2 PRPS1 PIK3C2B PPP4R1 CLDN11 BZW1 MAPRE3 ABHD8 SORBS1 SLC4A7 BTF3L4 KCNK2 SLC7A5 PALMD PEX11A JPH2 ADGRB2 CDK5 CAT KCNK3 LRP8 HTATSF1 SKIL MEGF8 ACVR1 QTMAN RAC3 ARHGEF10L ERAP2 TMBIM1 MMP19

Column: pnas.2303774120.sd02.xlsx-Dataset_S2-VASCULAR_EC_2
Caption: Dataset S02 (XLSX)  Click here for additional data file
Genes (609): NAA38 PRNP FOSB GRAMD1A MECOM CREB3L2 LGALS3 HLA-DPB1 TIPARP CLEC14A AP2S1 KDELR2 SLC4A7 GASK1B VIM HLA-DRB1 PSMB9 EMCN BMX HMOX1 LAPTM4A TSPAN13 PNP MGAT4A BCAP31 RPS19BP1 FOS ANXA1 HLA-B IFI27 CREB5 RHOQ FILIP1L SSR4 NUCB2 ACKR1 DDR2 ASPH RAB34 BTG2 SMAD1 TAMALIN TLE4 SH3BGRL3 HLA-A SLC7A2 NRP2 HSPA1B CLIC4 CYCS DSTN IVNS1ABP CTSC VWA1 EIF1B COQ10B NAMPT IGF2 TUBB6 CDC37 TMED9 HDAC1 MT-ND4L ZFHX3 IL33R CA8 PHLDA2 UBB PTPRE NDUFB4 COTL1 CYP1A1 AKR1B1 LAMTOR2 PPP1R14B JUN GALNT18 NIBAN2 MACF1 CTHRC1 BCL6B PGK1 PSMA4 CD44 SYNPO MRPL17 CFL1 GIMAP7 PRDX6 NAP1L1 NR3C1 AFAP1L1 HLA-C TAGLN2 TLE1 BNIP3 MT-ND4 MGP CERK MAP1B CYB5A ZEB2 TINAGL1 PLXNA2 TM4SF1 TMEM204 TCF4 UGCG GADD45GIP1 ANGPTL2 SLC9B2 ARHGAP31 EFNB1 DNAJB4 PLVAP TBX3 GSDMD APOE TPM2 NUPR1 CDH5 DUSP5 FOSL2 ACTG1 FGF2 GNAI2 PSMB8 DGKD CEBPD PGF IFRD1 GSN GSTO1 SSR2 IL1R1 MT1E CNN3 DDX24 ARID5A TXNIP RASD1 ITGA5 BCL6 CDC42EP3 PDE2A JUNB GLIS3 NR4A1 EMP3 PDGFA OAT NFE2L2 RIPK2 CCL2 HLA-DPA1 COXFA4 ADIRF TMEM70 HSBP1 KCTD12 CD74 LPAR6 PFDN1 RGS5 PPP1R15A CLDN14 BTG1 LMO2 SERPING1 CXCL3 DAD1 TNFAIP6 PHC2 ANGPTL4 CSTB S100A11 NRP1 EHD4 ROCK2 STING1 SNAI1 NUCKS1 COL15A1 SDF2L1 ADRM1 MARCKS HSD17B11 PRXL2C VCP PDK4 NNMT PSMD14 FOXO3 ACVRL1 SERPINH1 TMEM38B DOCK4 HSPA8 BRI3 H3-3B CYBA MFGE8 DUSP1 TSPAN14 NHERF2 TIPE1 CALCRL MAP3K20 CALM1 RGCC SBDS RDX HLA-E CTSA MT1X PTMA CCL20 TPM3 CALD1 TIE1 OLFM1 ARHGAP29 EIF4EBP1 LXN ERRFI1 RASIP1 HSPB1 ABLIM1 IL6 TUBA1B HNRNPC KDM6B PLOD1 CYP1B1 PSMB2 ITM2A PRCP PRRX1 ENO1 HLA-DRA EPAS1 PFKP PNRC1 RSRC2 ABRACL SOD2 ZFP36 NUCB1 IL32 RORA PDLIM4 FERMT2 TIMP1 FOXP1 IER3 SEC61G MCL1 LIF VOPP1 CD99 HM13 CXCL2 IER2 ECE1 GNG11 THBD FTH1 SLC1A5 RBP7 TMEM255B RHOC ARID5B MT-ND2 APP JDP2 CCDC85B CREBRF DUSP23 BST2 ADGRF5 C1R PRDX1 COL6A1 YES1 CDK2AP2 RB1CC1 SCARF1 MYDGF BTG3 GJA1 ATP13A3 ID1 MYO1E C11orf96 RAB5C JAG1 ATOX1 SSR3 SAT1 HYAL2 DDX21 CD83 ACTB G0S2 ATP5F1E FILIP1 MT-ND6 CMTM8 TNFAIP3 FXYD5 MT1A ID4 CEBPB HSPA1A CCDC69 FLT1 CPE CXCL1 SLC16A3 ECH1 AK1 TP53I11 MANF EPHX1 DNAJB1 PAWR VASP SH3BP5 PDIA6 PDIA4 NDRG1 ANXA5 MYL12A CXCL8 TSC22D3 MYLK CPM PRXL2A IFITM2 WTAP PGAM1 CREM SOX18 SELENOM NOTCH4 DDIT3 SEC14L1 UPP1 AXL ID3 ADAMTS1 AFDN FGFR1 AKAP12 CNBP COX6C TFPI ARPC1B BACE2 RUNX1 TNFAIP2 REL PRSS23 HIVEP2 CFLAR PRELID1 IGFBP2 TM4SF18 H2AJ ASRGL1 ANGPT2 CD55 SRGN MTHFD2 VWF ST6GALNAC4 AMD1 TRAM1 PELI1 OSER1 HSP90B1 ANKRD11 PLIN2 EGR1 PHLDA1 MMP1 ANXA6 SLCO4A1 GMFG ADAMTS9 SERPINE1 TMSB4X YAP1 FLNB DRC11 SELE S100A6 GADD45B RAPGEF1 STMN1 NKTR CD9 MT2A RHOJ SIN3B MEDAG PMEPA1 CTSS CD93 CYSTM1 FHL2 CORO1B CAV1 SPARCL1 SPRY2 AKR1C1 IER5 SIK1 IL3RA PTPN1 P4HB PCDH1 ELOVL1 SHANK3 IGFBP7 ROBO4 TWIST1 OPTN NCOA7 PSMA7 CYTH1 NFKB1 ARPC5L CYLD SPCS3 COL6A3 S100A10 ESAM FAM43A ZNF385D TSHZ1 SSNA1 KDR CARD8 CTSL DUSP6 FKBP1A B4GALT1 CLU HBP1 SH3TC1 TMSB10 PODXL MCAM VAMP5 CALR GIMAP4 SERPINE2 CHD2 MLEC FABP4 JUND SPARC MYL12B CANX ITGA2 ANKRD10 DHRS7 FAM167B SAV1 LAPTM4B KLF2 HES1 FAM107B NQO1 DYNLL1 NUDT4 PABPC1 TNFRSF12A EFHD1 RAB13 MAP3K11 NES PDGFB MSN EDNRB UGP2 MYH9 AKR1C2 S1PR1 FABP5 EPS8 PEBP1 XBP1 PALLD PLPP1 TCIM BMP2 COL1A2 TSC22D1 PRMT1 PHB1 TUBB2A PRKAR1A STMP1 GRAP MYC NDUFA12 TNFRSF14 ITGB1 CAMK2N1 DYNLT3 NUAK1 ACTN4 ATP6V0B HNRNPH3 LDHA COL6A2 MRPL52 NPDC1 CARHSP1 ZBTB38 CX3CL1 PSMD2 TSPYL2 ERG CMSS1 EGFL7 S100A16 GADD45A NID1 ADGRL4 ENG OCIAD2 GPX1 KLF9 RAI14 FDPS LRRFIP1 TIMP3 RFLNB TMED5 ACKR3 MAP1S RAMP2 CTSB HIPK2 RAB21 RESF1 PRKCH FNIP2 IRF1 MAGI1 SDC4 CD81 YBX3 APOD MEF2A MARCKSL1 PDIA3 MAML2 CLDN5 LAMB1 NR2F2 CSF3 RAB31 PDGFRB F2RL3 TXNDC17 SYNE1 GEM MT-ND5 ADAMTS4 PPIB PROCR MGST2 PXDN IL6ST RND3 MRPL33 GPR4 HSPG2 ECSCR GPRC5A SNRK DHRS3 RASGRP3 HES4 KHDRBS3 SELENOW BNIP3L ABL2 CRIP2 NOP10 VEGFA NFIL3 C1orf21 MEF2C ADGRG1 GUK1 DDX39A SEMA6B SPRY1 LRATD2 LMO4 WDR1 HEY1 PIM3 CACYBP

Column: pnas.2303774120.sd06.xlsx-Dataset_S6-ECs_-GFs_DMSO_versus_ECs_-GFs_Rosiglitazone; pnas.2303774120.sd06.xlsx-Dataset_S6-Unnamed_6
Caption: Dataset S06 (XLSX)  Click here for additional data file
Genes (18): SLC25A20 HSD17B4 CXorf38 ANGPTL4 PLIN4 LRRN4CL ANKRD53 SLC6A6 PIM1 PLIN2 TRIM65 ETFA CASP10 ADRA1D ABCC3 UNC5A HSD3B7 HACL1

Column: pnas.2303774120.sd04.xlsx-Dataset_S4-PERICYTE
Caption: Dataset S04 (XLSX)  Click here for additional data file
Genes (851): TSHZ1 NRP1 COL6A1 PLAU TGFB1I1 NDRG1 ATP13A3 VASN TMSB10 HYAL2 LUZP1 DDR2 LXN FAM177A1 ITGA1 EGR1 PRDX6 CUTA TSPYL2 PPP1R14B EEF2 SLC4A7 TSC22D3 TUBB2A ODF2L CRYAB DAD1 TNFRSF14 IL1R1 EGFL7 ERO1A ARHGAP29 ATP6V0B TM4SF18 MTUS1 SERPINE1 PLA2G4C NOTCH4 PDGFB MAFF TMSB4X MRPL3 PGD TRIB3 BCL10 GASK1B ECE1 PELI1 TNIP1 GIMAP4 FZD6 DYNLL1 TRAM1 CLEC14A SLC25A6 ADRA2C TMEM123 ITGB1 HLA-DRB1 PLEKHO1 KITLG NPC2 PHB1 JUNB SOX18 BCL6B EID3 GJC1 COL4A1 TFPI2 ADGRL4 H2AC18 LIF PDE3A SPARCL1 OLFM1 H3-3A GNAI1 MYO1E CNRIP1 EMP3 GSN NEU1 PROCR COL5A3 PDCL ITSN2 RHOA NANS CALCRL NPDC1 ROBO4 RAB7A BST2 RNF19B CTNNB1 ZFP36 TFPI NUAK1 EPS8 HMGA1 HIPK2 ABLIM1 RPL12 CFL1 SDC4 FOXO3 PPP4C YES1 GAS6 GARRE1 CMSS1 GIMAP7 CNIH1 RBPMS SMARCA2 RAMP2 MRPL44 VAT1 DOCK9 LONRF1 GPX1 HEBP1 PTEN NBL1 VOPP1 CCDC85B AMOTL1 CTSL MRPL17 HLA-E TIMMDC1 VCP HMGN1 MGAT4B CDH5 PHC2 PDLIM1 CNKSR3 ATF3 ZNF267 GNG11 UBE2H COL15A1 SDC2 ATP1B3 RHOB RFLNB FHL2 CERK CACYBP NNMT CSF3 COXFA4L2 CD276 GRAMD1A FILIP1L SOX4 A2M CALU IVNS1ABP CD151 GJA4 UGP2 RNF24 EPHX1 TMED9 STOM KHDRBS3 AZI2 PPIF SRGN NT5C DUSP6 LDHB CYBA HHEX CNST ANXA5 TENT5A CRIP2 CANX TMED5 MT-CO1 PTGR1 NCK2 ENPEP CXCR4 GBE1 CLDN5 GPRC5A ITGA5 ERBIN BCL2L11 CSF1 IFI27 TAMALIN SHANK3 NUCB2 COL6A2 LPP MMP1 BTG3 ACTN4 ECSCR MAP1S HSPH1 KLF2 JUND MT2A TXNRD1 TMEM255B MEDAG MAP3K20 VIM PALLD GLRX S100A13 PEDS1 HLA-B ATP6AP2 PARP14 ZNF385D TSPAN7 BCL6 ACO1 AKAP13 HLA-DPA1 CPM CX3CL1 EDNRB MAP1LC3A SELENOM ZFHX3 RNF152 EFNA1 TBX3 SEC11C MYL12A SELE DSTN GSTO1 LYPLA2 DBI TNFAIP3 GEM CALM1 KLF6 SPCS3 FLT1 ABRACL BACE2 AXL CCND2 AKR1C3 RHOC GNG5 PAPSS2 WIPI1 MAML2 RASGRP3 ARID5B DUSP23 APOLD1 C1orf21 MBNL1 NOP10 C2CD4B TBX2 NID1 H2AJ SAT1 GCLM PRCP SLCO4A1 RPL29 OAT BID SWAP70 TSPAN13 CYP1A1 UBE2J1 OCIAD2 SEMA6B PLXNA2 PMEPA1 TMEM38B TSPAN14 PIM3 IL32 RGS3 COX7A1 RESF1 EMP1 NCOA7 MXI1 EDN1 RAPGEF1 TLE4 MECOM RPS5 MT-ND5 FLNB ETS2 KCNN2 SMAP2 CD74 PLPP3 GRN PRKCH PSMD14 THBS1 CHD7 LMO4 GNAS PNP PEBP1 AFAP1L1 PFDN1 PDGFRB CD93 POR PTTG1IP FJX1 HBEGF SLC7A5 CARD8 NRP2 MYDGF CCN2 CYTH1 ZNF503 PTPRB HLA-F RALGAPA2 ITGA2 PLVAP H3-3B CXCL3 PLS3 CARHSP1 MRPL33 ZDHHC9 SPTBN1 HSD17B11 SAV1 GNAI2 IRAK2 DEPP1 MACF1 IFT57 NR3C1 ZEB2 CNDP2 PSMB8 TRIB2 CLU MIDN KCNE4 NFIL3 VWF GADD45A NUPR1 ISG20 ENG CD44 SLC9B2 UBALD2 PIR CAPZA2 PDK4 DEGS1 ADIRF ATOX1 CHCHD2 ANGPT2 HSP90B1 ADAMTS12 S100A11 NTAN1 SGIP1 WDR1 ACTG1 GYPC ACTB APP ID3 EHD4 SNAI1 RPL23A MYC NR2F2 CXCL8 TGFBR3 TUBA1C C1R STMN1 UGCG CALR NAP1L1 CMTM8 UXT OSMR ZBTB38 LHFPL6 SSNA1 ST3GAL6 SEC14L1 PPP1CA PLIN2 NHERF2 PLP2 IDS RNF19A MRPS6 RIPOR1 ACSL4 TXNIP ARPC2 CTSB SYNPO YAP1 CREB3L2 MT1E MT1X ADSS2 SQSTM1 SIN3B CA8 C1S SLC3A2 RAB5C COL1A2 TNFRSF10B FTL RGS5 MT1A TYMP MCTP1 BIRC3 RAI14 NAA38 PXN LAPTM4A MYL12B ESAM DOCK6 TXNL1 VAMP2 ANXA1 HGF TPM3 TXNDC9 PTMA ARPC1B DBN1 TXN TSC22D1 DCN NFIA APOE CDK17 CITED4 HK1 VGLL4 VAMP5 RHOJ PCDH1 PODXL CLTA NFIB MEF2C FABP5 RPL8 IFITM2 ICAM1 ADAMTS4 WWTR1 RASIP1 EIF4A1 SH3BGRL3 ZEB1 ADGRG1 PLK2 TM4SF1 TMEM165 PREX2 FOS CFLAR GMFG WARS1 NIBAN1 MGLL FGF7 IL6 PRXL2A CSNK1E CCN1 CTSA FEZ2 ARHGAP6 SIRPA TCF4 ACVRL1 ID4 S1PR1 RAB34 VWA1 CHST2 LGALS3 AKR1B1 PEF1 MYCT1 SPAG9 GABARAPL2 PDIA3 FXYD5 S100A6 LPAR6 LMO2 FOSB SELENOW FOXO1 FOXP1 PKIG PFDN5 SRGAP1 WDR74 AKR1C2 SPRY2 CPE LRRC32 CLIC2 NDUFS2 FAM241A SLC7A11 NUCLEOLIN REL ADGRF5 AK1 TIE1 RPS27L BMP2 MSN SIK1 CSTB MGST2 RHOQ PHACTR2 ABCG1 BRI3 TNFAIP6 RBMS1 MAGI1 HLA-A NEDD9 CALD1 RCAN1 PFKP COX17 CEBPD HLA-DRA MAP1LC3B HOMER3 CTSC LRRFIP1 SH3BP5 RAB32 HMGN2 ERCC1 STC1 PDIA4 TIMP3 APOD TIFA CDC42EP3 ID2 MARCKSL1 INSIG1 OTUD1 CNN3 PNISR PTPN1 EFNB1 EFHD1 IMPDH2 ACTN1 NAMPT ANGPTL2 GJA1 DYNLRB1 JUN GALNT18 MYLK AEBP1 DGKD MCL1 ERG PTPRE FGFR1 PSMA7 SLC16A3 FSTL3 HSPG2 FDPS ACTR3 UBA2 ARPC4 NAV2 CTSH DNAJA1 C12orf57 PHLDA2 ARHGAP31 CD59 ELOVL1 KLHL5 WSB1 SKP1 CLIC4 RAB31 TWIST1 CORO1B TFRC SYNE2 PSMB9 MCAM CEP170 BNIP3L RPLP0 KLF3 DOCK4 PAG1 RGCC ASRGL1 TPM2 HMOX1 DHRS7 RALA YWHAH PPARG ATP6V1F CEBPB GFPT1 EIF2S2 HSPB1 MAP3K11 BMERB1 MARCKS PHLDA1 CLEC2B COXFA4 KLF9 ADAMTS1 APLP2 STK10 KANK1 LRATD2 TIMP1 HES4 IFRD1 PAPPA TMEM140 CCDC50 MYO1B ADRM1 S100A16 AHI1 CTHRC1 IFNGR2 NCK1 MLEC MT1M RUNX1 ADH5 RAPGEF5 PALMD TPT1 ACKR3 SLC7A2 ARPC5L PRRX1 SOX7 SVIP PGF MTHFD2 PRELID1 CNBP RBP7 ERRFI1 SOX17 MT-ND6 CDC42 BCAP29 LIN7A HEY1 ISG15 ANKRD11 NUCKS1 ATP6V0E1 SPARC KDR EIF4EBP1 SPRY1 PARM1 HLA-C C11orf96 MSX1 CRIM1 OGFRL1 GNA13 RHOBTB3 COL4A2 PNRC1 DDX24 SULF2 EPAS1 PMAIP1 NMI CD83 BCAP31 YWHAE CTTNBP2NL CHCHD10 DDX39A SERPING1 CYCS CXCL2 PDIA6 CD55 DUSP5 PRSS23 MFGE8 CRISPLD2 NUCB1 PRMT1 FNIP2 POMP KLF4 ANGPTL4 FAM43A TUBB6 MAP1B AKR1C1 COX5A LAMTOR2 TINAGL1 SVIL CHSY1 LPL RGS16 CYP1B1 EIF2B2 TCIM RND1 RPGR MAST4 PXDN PDE2A HERPUD1 THBD CDC37 MANF COL6A3 VEGFA RPL13A SCARF1 GIMAP5 SGK1 RND3 DAB2 RDX FKBP1A TMEM70 DDX21 ASPH PICALM IL3RA AFDN SLC35G2 SASH1 CD200 AIFM2 EIF1B TAP1 TNIP2 NDRG2 AHCYL1 ATP5F1E ROCK2 F2RL3 H1-2 OLFM2 PSMD8 IER3 DLC1 NR4A1 NQO1 TNPO1 B4GALT1 KCTD12 ID1 RERE B2M FAM107B TUBA4A WBP11 TIPE1 LY6K ABL1 AGTR1 STING1 CCL20 EMCN MYO10 CDC42EP5 ADAMTS9 IGFBP4 IL6ST MEF2A ST6GALNAC4 SNRK DHRS3 TAGLN2 CD9 CCL2 CDH13 GIT1 IGFBP2 RASD1 PABPC1 CREB5 CYB5A NES MT-CO3 HSPA8 CHIC2 RCN3 UPP1 COPRS SRI ATP1A1 HES1 LRRC8C MIDEAS PRKAR1A SMAD1 MSC PDGFA IL33R JAG1

Column: pnas.2303774120.sd01.xlsx-Dataset_S1-VASCULAR_EC_1
Caption: Dataset S01 (XLSX)  Click here for additional data file
Genes (609): SHB EMP1 CXCL8 AP2M1 LY6E ATP6V1B2 RPS4X PSMB5 PIK3R3 BTG2 RNF144B TM4SF1 PRDX4 RBM8A CEBPD LAPTM4B PSMD14 NR2F2 ENPP2 HNRNPC CKS2 ATP6V1C1 EIF1 ANKRD12 SERPINH1 NICOL1 BMP2 PDLIM5 RIPOR1 VIM TSC22D3 RIMKLB ATP5PF ZNHIT1 SPCS1 FEM1C PSMB3 KDM6B SLC16A3 FERMT2 GIMAP7 SMTN COTL1 TNPO1 JDP2 CXCL3 IRF1 RPS18 YBX3 ID1 GSTP1 SEC14L1 SPAG9 PTPRM NFKBIA THBS1 FTL MEF2A NME1 LMAN1 H2AJ MMP1 UBALD2 CTSS CD93 PEA15 ARID5A MAST4 MT-CO2 PDGFB GPRC5A GPX4 RALA TUBA1B PFDN5 PSMB6 RPS6 RRAGC BAZ1A EPAS1 MAML2 TARS1 AMD1 FAM162A HMGA1 EPS8 ATP5F1D COQ10B SH3BGRL3 TAGLN AKR1C1 RPS24 NUCB2 DNTTIP2 EFNB2 PRCP TAGLN2 IKBIP HBEGF ITSN2 MGP RND3 BCL6B PMP22 TIPARP PAWR UGP2 PSMA4 MT-ND6 KCTD12 CYSTM1 CTHRC1 CRIM1 RPL10A PDIA6 TNFRSF12A HSPG2 EIF5 VWA1 GUK1 STING1 CALR RPS26 H2AZ1 ITM2B AK1 CXCR4 PRDX1 SELE CISD1 PRSS23 ZBTB43 SESTD1 MYO1B GADD45A MSX1 IL6 CALCRL SGK1 PPP2CA IGF2 CHMP4B GABARAPL2 NAA38 IFRD1 HNRNPF KDELR2 NFE2L2 HIF1A CCN2 SELENOM ARID5B TBC1D15 ESAM KLF4 DUSP6 LACTB SFPQ SYNE2 CD99 RAP2A ENG TSPAN14 B3GNT2 DHRS7 RABAC1 RHOB ARHGAP24 ATP5MC2 BMX KPNA4 CXCL1 CST3 PXDC1 PHLDA2 IVNS1ABP NTAN1 ALDOA NDUFA12 ACSL5 IER5 NHERF2 COX5B MT-ATP6 MT-ND3 APRT NIBAN1 HM13 ANGPTL4 ICAM1 ESM1 HEY1 HSPA1B MT1X ARL6IP1 DAB2 RPLP0 GULP1 DYNLT3 MCL1 PSMC5 OCIAD2 SPARCL1 ATP13A3 H3-3B ISG20 PGK1 DDX3X YTHDC1 REXO2 PDIA4 ENO1 P4HA1 CDC42EP3 DNAJB4 ANGPT2 UBE2B PPP1CB NNMT OSTC GNAI2 ANGPTL2 PPP1R15A RNF19B PPP1R2 HSPB1 RAB7A KANK1 PSMD3 KDR MT-ND2 PKIG SLC2A3 BCL2L11 NDUFB7 RPS19BP1 F2RL3 TXN NDUFC2 KLF6 MT-ND4 SIK1 MT-CYB CDKN1A UBE2H CDK17 NUDT4 IRF7 KLHL21 MLEC ATF3 PLEKHB2 VAMP5 IRAK2 HIVEP2 CPEB4 CYP1A1 SAT1 ARL1 RNF19A TM4SF18 CEBPG CNKSR3 ECSCR NKTR KCNK1 AKAP13 DEPP1 GABARAPL1 UQCRH LAMP2 MCTP1 GRPEL2 SSR2 PSMB2 FILIP1L NRBP1 TSPAN4 CAMK2D SOX17 OTUD1 FGF2 NFKB1 GTF3A CLDN14 CDV3 IFI27 NAA50 C11orf96 WDR74 GNA13 GSTM3 RALGAPA2 DDIT3 CSF1 LAMB1 THBD PLPP3 PDE4B NFAT5 LRRFIP2 LGALS1 OLFM1 ZEB1 NDUFS2 RPS23 FNIP2 EBPL EGFL7 OSER1 CTSD ERN1 IGFBP3 TIFA TXNRD1 MYDGF HSP90B1 ACTR3 PDLIM3 CLEC2B TCF4 PSAP CD200 RPL36AL IQGAP1 DNAJB1 PPP1R10 FAM107B S100A6 MRPL44 PPP2R2A PSMB1 GPI PDIA3 PFN1 SETX IL1R1 UBE2D3 CXCL2 CITED4 ARHGAP5 MYL9 COL6A2 UGCG DUSP1 SSR3 MYCT1 BAG3 VGLL4 MANF TFPI2 S100A10 CRIP2 NDUFAB1 CSRP2 BCAP31 MGST3 SERPINE2 PNP STMN1 RAB21 BNIP3 NIBAN2 SQSTM1 DNAJA1 CREBRF EGR1 MIF HLA-DPA1 RPL3 DOCK9 BCAR3 YPEL3 RFLNB KLF3 NDUFB11 VWF NFKBIB NPC2 RPL5 SOX18 CX3CL1 CDKN1C ID2 ANXA1 SLC7A11 IFITM2 RHEB ADAMTS4 PHB1 RELB IST1 EIF3I CTSB FOSL1 SRGN C2CD4B SVIP PSMD2 MAFF C1orf21 MARCKSL1 UBC AKIRIN2 SBDS CSF3 ZFP36 LDHA RPS2 LAPTM4A NANS RPL22L1 TMEM165 HNRNPH3 BIRC3 ELOB TRAF1 HSPA1A SUZ12 CAPZA2 RCAN1 CHIC2 PGAM1 BCL10 LIMS1 ACKR3 SPCS3 CAVIN1 TMSB4X MARCKS P4HB SNX9 PGD MYO10 RIT1 CARHSP1 LRRC32 COL18A1 MT-ND1 CD83 APEX1 CXCL12 C12orf57 ID4 TPI1 S100A13 SOX7 CYBA SEC61G DUSP5 CTSC PPIB SYNJ2 UQCRQ PLVAP ARL2BP STRN3 MT1E FADS3 MT-ATP8 SSR4 SWAP70 NHP2 MRPL52 DDX24 RGCC TUBA1A RPS14 VEGFC CHD2 GLUL ATP6V1F CNST ABLIM3 ARG2 CALU PRXL2A SLC3A2 CLDN5 PPP1R14B BTG1 MRPS6 PRDX6 CD81 C1QBP GBE1 SLC35F2 BPGM PLS3 RPL10 CYLD AKAP12 TMEM14C STC1 CD9 CSRNP1 CAMK2N1 H1-2 PSMA1 SERTAD1 ARID4B FOXO1 PELI1 SSR1 ATP6V0E1 CTSL FABP4 CDYL CCN1 FOSB RBP7 H1-0 UPP1 HLA-DRB1 CREB5 COX6C MT-ND5 MAP1LC3B STX11 SMARCA2 RPGR TIMP1 CSTB GADD45B NCK1 CTTNBP2NL EDN1 ATP6V1A KMT2E STK38L SRI NEDD9 IGFBP4 WTAP SRM HBP1 SESN2 H2AX HLA-E ELF1 RPL29 SLC1A5 ELL2 PLPP1 NRP1 YPEL5 LCP2 ATP1A1 TCIM AKT3 KITLG TBC1D9 PARK7 BIRC2 CREM PALMD SNRPD3 TMSB10 RAPH1 ANKRD28 SYPL1 JMJD1C SLC25A6 MAPRE1 MT-ND4L HMOX1 CCL2 PSMA7 MTUS1 RBPJ SKIL TLE4 CAMTA1 TGIF1 RSRC2 TUBB AKR1B1 RAB13 HYAL2 GMFG TMEM204 PSMD13 CD55 PKM FOSL2 IER3 SOD2 PIM3 FILIP1 PMAIP1 RPL6 AP2S1 EID1 CELF2 ABL2 RASD1 ABCG1 LDHB PXDN FABP5 FTH1 F11R NDUFB4 SYNE1 PLK2 KLF10 ERC1 ARLN MET

Column: pnas.2303774120.sd03.xlsx-Dataset_S3-LYMPHATIC_EC
Caption: Dataset S03 (XLSX)  Click here for additional data file
Genes (314): VPS35L SSBP2 STX7 PPFIBP1 PXDC1 PLA1A TMX4 DNAJB6 TGFB2 CD9 PGM5 AKR1C1 CNKSR3 ID2 TNFAIP8 CYP1B1 SNTB2 UACA NFIL3 AKR1C3 FTH1 DNAJA1 CSRP2 CLIC2 NEO1 HMGA1 RAB31 KRT18 MEIS2 GNAS SIN3B PGLS IFT57 KDSR TPBG RPS27L ANGPT2 STAG2 PCID2 EFEMP1 JAK1 RFC1 SOX4 MARCKS HOMER3 NFAT5 GIMAP5 NMT2 SDCBP UBE2E1 TXN S100A10 CASP4 PTMS ADD3 WBP2 FRMD4B A4GALT TMBIM1 GABARAPL1 PLAAT3 STAP2 NXN RPL37 GCH1 ANXA5 SCN3B SOD2 TUBA1A ATF3 SLC25A28 TMOD1 CCDC71L ITM2B CXCL1 IRF2BP2 CAV2 IER5L BAX OSGIN2 ACKR3 IER2 VAMP5 MYCBP2 BBC3 B3GNT7 SLC39A14 MED10 CAV1 OSBPL1A STMN1 TSHZ2 DENND2B DSP IRF1 TAPBP EEF1A1 PHLDB2 REEP5 RAP1B DBI CPNE8 CHMP1B FNIP2 PABPC4 PCBD1 CTSS TIMP1 CTSZ S100A6 CITED2 ZNF706 UHRF2 MRPS6 DYNLT3 ANXA4 CFL2 DRAM1 COMMD6 CAST GADD45A LIF ARID5B TGFB1 CASK CARHSP1 VPS13A NAMPT PTTG1IP BTG2 TRIB1 YBX3 LGALS9 LAYN TIPE3 CYB5R3 PSME1 CFAP97 NINJ1 CDC25B BID HINT1 PPP1R2 FDX1 FN1 OTULIN SLC38A2 WWTR1 NR2F2 TMEM38B NTAN1 MDFIC SARAF TFF3 UBE2L6 PSME2 LYN PIR GRN GBP2 CCL2 RNF115 BMX LACTB ANXA2 POR FOXP1 MGP RBPJ ADI1 NR2F1 CCL21 SERTAD2 NNMT VPS13C HMGB3 CYLD KLF2 PODXL ARPC2 PDLIM4 CEBPD LTBP1 FCGRT NMB JUNB ARL4A FMNL2 HDIP1 SVIL HES1 SMAGP PRRG4 TFPI COX17 TMSB10 MAP3K8 CHIC2 MIS18BP1 FAM107B PDCD5 REL NBN ATP5F1E RCN1 GLIS3 AKR1C2 ENY2 HEBP1 DDIT3 CDKN1C NUPR1 SMIM19 CLN8 SYNE1 PRSS23 GYPC UVRAG RAB32 CTSH RDX S100A11 PERP CCNL1 SLC38A1 TNFAIP2 DUSP1 LEPROT ROBO3 PLSCR4 CD47 CNN3 NUB1 NFKBIA EGLN3 DLG1 MYC ATXN10 TC2N NICOL1 KLF4 WTAP EEIG1 MMRN1 SNAPC1 STX11 REXO2 OLFM1 IER5 LAPTM5 BAALC GADD45B P2RX4 CMTM3 GDF15 STOM FBLN5 ACTN1 SEC11A FAM177A1 GPRC5B PMP22 MSANTD3 TGFBR3 IRF8 CD99 ADIRF BZW1 TMEM70 SNCA SPSB1 PDPN PRDM2 CD200 OPTN MAML2 BACE2 TFG NARF SUB1 VIM RASGRP3 EXOC6 TLE1 TSPAN12 CTHRC1 C2CD4B MCUB CCDC80 IQCK SOCS3 MAFF RARRES2 RORA AGTRAP RIPK2 FAM174B SCARB2 RRAS2 DST RAI14 CD59 ARL4C PAWR SMC4 ZCRB1 SEMA3D SPTBN1 SDC4 CTSL LIMS1 SQOR LGALS3 TNFRSF14
